Gene lists read by software from the paper's tables and supplementary files (Rummagene). Names were converted to human gene symbols, whatever the organism studied; row order is not kept.

Genes (6): BCL2, CD44, GAPDH, GCLC, MMP2, MMP9
Column: 41598_2025_Article_87649.nxml-Table_2-Gene

Paper: PMC11889186
